Gene lists read by software from the paper's tables and supplementary files (Rummagene). Names were converted to human gene symbols, whatever the organism studied; row order is not kept.

Genes (8): CAPN1, CAPN2, CAST, GAPDH, MYH1, MYH2, MYH4, MYH7
Column: animals-15-02535.nxml-Table_1-Gene

Paper: PMC12427217
